Paper: PMC6122702 (part 1 of 2)
Source: Rummagene, which extracts columns of genes from supplementary tables. Genes are given as human symbols even where the study used another organism, and not in the table's order.

Column: 13046_2018_872_MOESM7_ESM.xlsx-More_expressed_in_HLE-Consistently_altered_metabolic_genes_identified_in_human_HCC_that_their_encoded_protein_is_differentially_upregulated_n_59
Caption: showed more consistency in well-differentiated cell lines. We further interrogated the proteomic data from HUH**7**  Table S6. Proteomics profile of HUH7 vs HLE cell lines. Expression pattern of proteins for which at least 2 peptides were detected in the cell lines after 48 h culture. When compared, 797 proteins emerged as more expressed in HLE cells whereas 616 proteins were more expressed in HUH7 (adjusted P < 0.05). Also included are 475 proteins indistinctly expressed under the same conditions. (XLSX 260 kb)
Genes (59): ACADM, ACADVL, ACAT1, ACOT7, ADA, ADK, ALDH7A1, ATP1A1, ATP1B3, ATP5MF, ATP5PD, ATP6V0A1, BCAT2, BLVRA, BPNT2, CAD, COMT, COX6B1, CS, CYC1, DDOST, ENO1, FN3KRP, G6PD, GLS, GMPS, GNPDA1, GNS, GOT2, HEXB, HMGCL, IMPDH2, LTA4H, MBOAT7, ME2, MTHFD1, NAT10, NDUFA8, NNMT, NPC1, PCYOX1, PFKP, PGK1, PIGT, PYGB, SDHA, SFXN1, SLC25A3, SLC4A7, SMS, SOD1, SPTLC1, SUCLG2, TK1, TKT, UQCRB, UQCRH, VDAC1, VDAC3

Column: 13046_2018_872_MOESM7_ESM.xlsx-More_expressed_in_HUH7-Consistently_altered_metabolic_genes_identified_in_human_HCC_that_their_encoded_protein_is_differentially_upregulated_in_HUH7_n_87
Genes (87): A1CF, ABCD3, ABCF1, ABHD10, ACAA1, ACAA2, ACACA, ACADSB, ACBD3, ACLY, ACO1, ACOX1, ACSL3, ACSL4, ADI1, ADSL, ADSS2, AGL, AGPS, ALDH18A1, ALDH1B1, ALDH2, ALDOA, ARG1, ASL, ASNS, ATIC, ATP1B1, BCAT1, CA2, CAT, CBS, CKB, CPOX, DDAH2, DLAT, EHHADH, ENPP1, FASN, FDPS, GAMT, GAPDH, GATM, GCAT, GFPT1, GLDC, GLUD1, GOT1, GPI, GRHPR, HADH, HGD, HK2, HNMT, IDH3B, IDI1, MDH2, ME1, MTTP, NANS, NNT, NQO1, PAH, PC, PCK2, PFAS, PGD, PGM1, PHGDH, PKM, PRDX1, PSAT1, PSPH, PYCR1, QDPR, QPRT, SARDH, SEPHS1, SLC39A14, SORD, SRM, SULT2A1, TF, TKFC, TXNRD1, UGDH, UGP2

Column: 13046_2018_872_MOESM7_ESM.xlsx-Indistinct-Consistently_altered_metabolic_genes_identified_in_human_HCC_that_their_encoded_protein_appear_indistinctly_expressed_in_HLE_vs_HUH7_HUH7_n_26
Genes (26): ALDH4A1, ATP2A2, CLIC1, COX5A, CYB5A, CYCS, DERA, ECHS1, FXN, GART, GLRX3, HSD17B10, ITPA, LBR, MAT2A, OAT, PAICS, PDXK, PGLS, PON2, PPAT, PTGES3, RRM1, RRM2, SCP2, TALDO1

Column: 13046_2018_872_MOESM6_ESM.docx-0-A1CF
Caption: < 0.05 in 2–3 of the cell line datasets. Analysis was performed with DAVID v**6**  Table S5. Complete list of downregulated HMGs concordantly low in the p.d. cells (part of Fig. 2c). (DOCX 14 kb)
Genes (91): ABAT, ABCC6, ABCD3, ABHD10, ACAA1, ACADSB, ACOX1, ACOX2, ADH6, ADI1, AGXT, AKR1D1, ALDH2, ALDH4A1, ALDH6A1, ALDH8A1, AQP3, ARG1, ASL, ASS1, BCKDHA, BHMT, BHMT2, CBS, CP, CPS1, CPT2, CYB5A, CYP1A1, CYP2J2, DCXR, EHHADH, ENO3, ENPP1, EPHX2, FAH, FBP1, FTCD, FXN, GAMT, GCDH, GCH1, GK, GLDC, GLUD1, GYG2, HAAO, HAL, HGD, HNMT, HPD, HSD17B2, HYAL1, KHK, LIPC, LPIN2, MAOB, MGST2, MPC1, MTTP, NPC1L1, PAH, PC, PCCB, PECR, PIK3R1, PSAT1, QPRT, SARDH, SCP2, SLC16A10, SLC17A2, SLC25A15, SLC27A2, SLC2A2, SLC31A1, SLC37A4, SLC38A4, SLC39A14, SLC47A1, SLC7A2, SORD, ST3GAL6, ST6GAL1, SULT1A1, SULT1A2, SULT2A1, TF, TGDS, UGP2, UPB1

Column: 13046_2018_872_MOESM5_ESM.xlsx-Overall_P_0_05-Table_S4_Consistent_genes_in_all_four_human_HCC_datasets_analysed_in_this_study_Nwosu_et_al
Caption: or less expressed in the poorly differentiated HCC cell lines belong, we used the 1**5**  Table S4. Consistent genes in all four human HCC datasets analysed in this study. These are the genes differentially upregulated (in bold, n = 2017) or downregulated (n = 1547, P < 0.05) in HCC relative to non-tumour liver tissues in each of the four datasets. (XLSX 56 kb)
Genes (2010): AACS, AAGAB, ABCB6, ABCC4, ABCC5, ABCF1, ABHD3, ABI2, ABL1, ACAP2, ACBD3, ACD, ACLY, ACOT8, ACP6, ACSL4, ACSL6, ACSM1, ACTG2, ACTL6A, ACTR2, ACTR3, ACTR5, ACTR6, ACYP1, ADA, ADAM10, ADAM9, ADAMDEC1, ADAR, ADCY6, ADD1, ADIPOR1, ADNP, ADNP2, ADSL, AFP, AGAP1, AGBL5, AGFG1, AGFG2, AGGF1, AGK, AGPAT1, AGPAT4, AGPAT5, AGRN, AHCTF1, AHNAK, AIDA, AIRIM, AKAP8, AKR1B10, ALDH3A1, ALDOA, ALG3, ALG6, ALG8, ALKBH4, ALPK3, AMBRA1, AMMECR1, ANAPC5, ANGEL2, ANGPT1, ANGPT2, ANKMY2, ANKRD26, ANKRD27, ANKRD40, ANKZF1, ANO10, ANP32A, ANP32E, ANXA11, AP1B1, AP2B1, AP3B1, AP3D1, AP3M2, AP3S1, AP4M1, APAF1, APBA3, APEX1, APEX2, APH1A, APPL2, ARB2A, ARF3, ARFGAP1, ARFRP1, ARHGAP1, ARHGAP11A, ARHGAP33, ARHGAP5, ARHGEF11, ARID1A, ARID3A, ARID4B, ARIH2, ARL2, ARL4A, ARL8B, ARMC1, ARNT, ARPC1A, ARPC2, ARPC5, ARPP19, ASAP1, ASAP2, ASAP3, ASB6, ASCC3, ASF1A, ASF1B, ASPH, ASPM, ASRGL1, ASTN2, ASXL2, ATAD2, ATAD5, ATF1, ATF2, ATF6, ATG7, ATIC, ATOX1, ATP13A1, ATP13A2, ATP1B1, ATP5MC1, ATP5ME, ATP5PD, ATP6AP1, ATP6AP2, ATP6V0A1, ATP6V0A2, ATP6V1A, ATP6V1C1, ATP6V1E1, ATP6V1H, ATP9B, ATRN, ATXN2, AURKA, AURKB, AVL9, B3GALNT1, B3GAT3, B4GALT4, B4GALT6, BABAM2, BAG2, BANF1, BAP1, BARD1, BAX, BBS10, BBS4, BBS9, BBX, BCAM, BCAS4, BCAT2, BCL9, BCOR, BCS1L, BFAR, BICD1, BIN1, BLM, BLTP2, BLZF1, BMPR1A, BOLA1, BPGM, BPNT2, BPTF, BRAP, BRD3, BRD8, BRF2, BRMS1, BSG, BTBD3, BTG3, BTN2A2, BTNL8, BUB1, BUB1B, BUB3, BUD31, BZW2, C12orf43, C17orf75, C19orf53, C1GALT1, C1QTNF3, C1orf35, C2CD3, C5orf22, C6orf62, C8orf33, C9orf40, CA12, CADM1, CALU, CAMK2G, CAMSAP1, CAND1, CANT1, CANX, CAP1, CAPN2, CAPRIN1, CAPZA1, CAPZB, CARD10, CARM1, CASK, CASP2, CASP8AP2, CBFA2T2, CBR3, CBX1, CBX4, CBX5, CBX8, CCDC102B, CCDC51, CCDC86, CCDC88A, CCDC93, CCHCR1, CCNA2, CCNB1, CCNB2, CCNE1, CCNE2, CCNF, CCNG2, CCT2, CCT4, CCT5, CCT6A, CCT7, CCT8, CD200, CD2BP2, CD320, CD34, CD46, CD59, CDC123, CDC25A, CDC27, CDC42EP4, CDC42SE1, CDC6, CDC7, CDCA3, CDCA4, CDCA8, CDH13, CDK1, CDK12, CDK14, CDK19, CDK2AP1, CDK4, CDK5, CDK5RAP1, CDK5RAP2, CDKAL1, CDKN2A, CDKN2C, CDKN3, CDT1, CDYL, CEL, CELF1, CELSR3, CENPB, CENPE, CENPF, CENPI, CENPM, CENPQ, CEP192, CEP250, CEP350, CEP55, CERK, CETN2, CETN3, CFL1, CGGBP1, CHAF1A, CHAF1B, CHCHD7, CHD1L, CHD4, CHD8, CHEK1, CHKA, CHM, CHMP1A, CHMP2A, CHN1, CHST1, CIAPIN1, CIDEC, CILK1, CIZ1, CKAP2, CKAP4, CKAP5, CKLF, CKS2, CLASP2, CLCN7, CLDN15, CLGN, CLIC1, CLIP2, CLK2, CLN3, CLN6, CLP1, CLTCL1, CNIH4, CNNM4, CNOT1, CNOT3, CNOT4, CNP, CNPY2, COCH, COG2, COG5, COL11A1, COL15A1, COL1A1, COL2A1, COL4A1, COL4A2, COL5A3, COMMD3, COMMD4, COMP, COPA, COPB1, COPS6, COPS7A, COPS7B, CORO1B, COX11, COX15, COX6C, COXFA4L2, CPD, CPNE1, CPSF4, CPSF6, CREB1, CREB3L2, CREBZF, CRIPT, CRKL, CRLF3, CROCC, CRTAP, CS, CSDE1, CSE1L, CSNK1D, CSNK1E, CSNK1G1, CSNK1G2, CSNK2A1, CSNK2B, CSPP1, CSRP2, CSTF3, CTDSPL, CTNNA1, CTNNA2, CTNNB1, CTNNBL1, CTPS2, CUEDC1, CUL2, CUL4B, CUL5, CUL7, CUL9, CUTA, CUX1, CWF19L1, CXXC1, CYB561, CYB5R1, CYP17A1, CYREN, CYRIB, CYTH2, DAG1, DAP3, DAPK2, DARS2, DAXX, DBF4, DBP, DCAF13, DCAF16, DCAF17, DCAF7, DCK, DCLRE1C, DCP2, DCTN1, DCTN2, DCTN4, DCTN5, DDA1, DDB1, DDOST, DDX1, DDX10, DDX17, DDX23, DDX41, DDX49, DDX56, DEAF1, DEDD, DEGS1, DEK, DENND1A, DENND2B, DENND4B, DENND5A, DENR, DGKZ, DHDDS, DHFR, DHRS11, DHX16, DHX29, DHX30, DHX57, DHX8, DHX9, DIO2, DKK1, DLG1, DLG5, DLGAP4, DLGAP5, DMTF1, DMXL2, DNAJB2, DNAJB6, DNAJC10, DNAJC7, DNAJC8, DNM1L, DNM2, DNMT1, DNMT3A, DNMT3B, DNPEP, DOCK6, DOHH, DOLK, DOLPP1, DPAGT1, DPF2, DPH2, DPM2, DPM3, DPP3, DPP8, DR1, DRAM1, DRC8, DRG1, DSCC1, DSN1, DSP, DSTYK, DTL, DTNA, DTYMK, DUS1L, DUS4L, DUSP12, DUSP3, DUSP7, DUSP9, DUT, DYNC1H1, DYNC2LI1, DYNLL1, DYNLT3, DYRK2, DZIP3, E2F1, E2F3, E2F8, E4F1, ECT2, EDEM2, EDEM3, EEA1, EED, EFHD2, EFNA3, EGLN1, EIF2B1, EIF2B4, EIF2B5, EIF2S3, EIF3B, EIF3E, EIF3H, EIF3M, EIF4A2, EIF4B, EIF4E2, EIF4EBP2, EIF4ENIF1, EIF5A2, EIF5B, EIPR1, ELL3, ELMO1, EML2, ENAH, ENO1, ENOPH1, ENSA, ENTPD6, ENTREP3, ENY2, EP300, EP400, EPHB2, EPPK1, EPRS1, EPS15L1, EPS8L3, ERAL1, ERCC1, ERCC2, ERCC3, ERCC6L, ERMP1, ESF1, ESPL1, EWSR1, EXD3, EXO1, EXOC2, EXOC3, EXOC7, EXOSC2, EXOSC5, EXOSC9, EXT2, EZH1, EZH2, F13A1, FADS3, FAF1, FAM111A, FAM120A, FAM149B1, FAM168A, FAM168B, FAM169A, FAM174C, FAM193A, FAM20B, FAM50A, FAM53C, FANCF, FANCG, FASTK, FASTKD3, FAT1, FBXO11, FBXO46, FBXO5, FCGBP, FDPS, FEN1, FERMT1, FERRY3, FGD6, FGF12, FGF13, FGFR4, FHIT, FIBP, FIG4, FIRRM, FKBP11, FKBP1B, FKBP3, FLAD1, FN3KRP, FNBP1L, FOXM1, FOXN2, FOXRED2, FRK, FTSJ1, FTSJ3, FUBP1, FUT2, FXR1, G3BP1, G6PC3, G6PD, GABRD, GADD45GIP1, GALNT1, GALNT11, GAPVD1, GATAD1, GBF1, GBP2, GCNT3, GDI1, GEMIN6, GET3, GFUS, GGA1, GGA2, GGNBP2, GGPS1, GIGYF2, GINS2, GINS3, GINS4, GIPC1, GIT2, GLA, GLE1, GLG1, GLMN, GLRX2, GLS, GLTP, GLUL, GM2A, GMEB1, GMNN, GMPS, GNA12, GNAI1, GNAZ, GNB1, GNG4, GNL2, GNL3L, GNPAT, GNPDA1, GNPTAB, GNS, GOLGA1, GOLGA3, GOLPH3L, GOLT1B, GON4L, GORASP2, GOSR2, GPAA1, GPATCH3, GPATCH8, GPC3, GPD2, GPI, GPN2, GPR107, GPRASP3, GPS1, GPSM2, GRB2, GRK6, GRN, GSK3B, GSR, GSS, GSTA4, GTF2E1, GTF2IRD1, GTF3C2, GTF3C3, GTF3C4, GTPBP4, GTSE1, GUK1, H1-0, H1-2, H2AC17, H2AZ2, H2BC21, H4C8, HARS2, HAUS3, HAX1, HCFC1, HCFC1R1, HDAC1, HDAC2, HDAC4, HDAC5, HDDC2, HDGF, HDLBP, HEATR1, HEATR6, HELLS, HERC2, HEXA, HEXB, HEY1, HFE, HGS, HHAT, HIF1AN, HINFP, HIP1, HIPK1, HIRIP3, HJURP, HKDC1, HLA-A, HLTF, HMBS, HMGA1, HMGA2, HMGB2, HMGN4, HMGXB3, HMGXB4, HMMR, HNRNPA2B1, HNRNPR, HNRNPU, HNRNPUL1, HOXA10, HOXD4, HPS4, HRAS, HS1BP3, HS2ST1, HSF1, HSF2, HSPA14, HSPA4, HSPBP1, HTATIP2, HTATSF1, HTT, HUWE1, IARS1, IARS2, IDI1, IFRD2, IFT25, IFT52, IFT54, IFT81, IGF2BP3, IGF2R, IGSF3, IK, ILF2, ILF3, ILRUN, INPPL1, INTS3, INTS8, IP6K1, IPO7, IPO9, IQCE, IQSEC1, IRAK1, IRF3, IRF6, IRGQ, ITGA2, ITGA5, ITGA6, ITGA7, ITGAV, ITGB1BP1, ITGB3BP, ITGB5, ITPKA, IVNS1ABP, JAG2, JARID2, JCAD, JPT1, JRKL, JTB, KATNA1, KATNB1, KBTBD2, KCMF1, KCNMB3, KCTD20, KDELR1, KDELR3, KDM1A, KDM2A, KDM3B, KDM4A, KDM5B, KHDC4, KHDRBS1, KHNYN, KHSRP, KIAA0232, KIDINS220, KIF14, KIF18A, KIF1B, KIF20B, KIF23, KIF2A, KIF2C, KIF3A, KIF3B, KIF4A, KIF5B, KIFAP3, KIFC1, KIN, KLC1, KLF13, KLHDC3, KLHL12, KLHL20, KLHL21, KLHL22, KLHL23, KLHL27, KLHL5, KLHL7, KNTC1, KPNB1, KRIT1, KRT20, LAGE3, LAMA3, LAMA4, LAMB3, LAMC1, LAMP2, LANCL1, LAPTM4B, LARP1, LARP4B, LAS1L, LASP1, LBR, LCN2, LEF1, LEPROT, LGALS8, LIG1, LIG3, LIMK1, LIMK2, LMNA, LMNB1, LMNB2, LNPEP, LONP1, LOX, LOXL2, LPCAT1, LPL, LPP, LRP12, LRPPRC, LRRC14, LRRC20, LRRC42, LRRC59, LRRC61, LRRC8D, LSM14A, LSM14B, LSM4, LSM7, LUC7L3, LYRM4, LZTR1, MACIR, MAD2L1, MAGEA1, MAGEA12, MAGEC1, MAGEC2, MAGED1, MAGED2, MAML1, MAN1B1, MAP2, MAP2K2, MAP2K5, MAP3K11, MAP3K7, MAP4, MAP4K4, MAP7D1, MAPK12, MAPKAPK2, MARCHF6, MARCKS, MAST2, MATN3, MATR3, MAZ, MBNL3, MBOAT7, MCM2, MCM3, MCM4, MCM5, MCM6, MCM7, MCOLN3, MCRS1, MCTP1, MDC1, MDH2, MDK, MEA1, MECOM, MED1, MED13, MED23, MED24, MED25, MED27, MED7, MED8, MEIS1, MELK, MEN1, MEP1A, MEPCE, METTL13, METTL3, METTL5, MFF, MFHAS1, MFN1, MFSD1, MFSD6, MGA, MGAT4A, MICB, MID2, MINDY1, MKI67, MKKS, MKRN1, MLLT10, MLLT11, MLST8, MMP11, MMP12, MMP9, MMS19, MNS1, MOGS, MORC2, MPHOSPH9, MPI, MPPE1, MPV17, MPZL1, MPZL2, MRE11, MRPL18, MRPL33, MRPL42, MRPL48, MRPL9, MRPS10, MRPS14, MRPS16, MRPS27, MRS2, MRTFA, MSH2, MSH6, MSL1, MTCH1, MTDH, MTF2, MTHFSD, MTIF2, MTOR, MTPAP, MTR, MTREX, MTX1, MUC13, MUS81, MUTYH, MYCN, MYH9, MYO19, MYO6, MYO9B, NAA50, NAE1, NAGPA, NAP1L1, NAP1L4, NARF, NASP, NAT9, NAV3, NBN, NCAPD2, NCAPG, NCAPG2, NCAPH, NCAPH2, NCBP2, NCDN, NCKAP1, NCKIPSD, NCLN, NCOA2, NDRG1, NDRG3, NDUFA1, NDUFA3, NDUFA7, NDUFA8, NDUFB3, NDUFS6, NEB, NEDD4L, NEK2, NEK7, NENF, NETO2, NF1, NF2, NFATC4, NFE2L3, NFRKB, NFS1, NFYA, NFYC, NHERF1, NHP2, NIF3L1, NIPA2, NIPBL, NKAPD1, NKIRAS2, NMB, NME6, NMT1, NOC4L, NOL11, NOL7, NONO, NOP2, NOSIP, NOTCH3, NPAS2, NPC1, NPEPL1, NPEPPS, NPM1, NPM3, NQO1, NR1H2, NR2F6, NRAS, NRBP1, NRCAM, NSD1, NSFL1C, NSL1, NSMCE2, NT5DC2, NTAQ1, NUAK1, NUCKS1, NUDT2, NUDT3, NUP107, NUP133, NUP155, NUP160, NUP205, NUP210, NUP214, NUP37, NUP42, NUP62, NUP85, NUPR1, NUSAP1, NVL, OBI1, OCRL, ODAM, ODR4, OFD1, OGDH, OGG1, OIP5, OLA1, OLFML2A, OLFML2B, ONECUT2, ORMDL2, OSTM1, P4HA2, PAAF1, PABPC1, PABPC3, PABPN1, PACS2, PACSIN2, PAFAH1B3, PAGE4, PAIP1, PAK1, PAPSS1, PAQR4, PARD3, PARP1, PARP12, PARP2, PARVB, PASK, PAXIP1, PBK, PBXIP1, PCDH17, PCGF1, PCIF1, PCMTD2, PCNA, PCSK5, PCYT1A, PDAP1, PDCD11, PDCD2, PDCD5, PDCD6, PDE6D, PDGFA, PDIA3, PDIA4, PDLIM7, PDS5A, PEA15, PES1, PEX11B, PEX19, PEX2, PEX6, PFDN2, PFDN4, PFKFB2, PGAP1, PGAP2, PGC, PGK1, PGLS, PHF20, PHF20L1, PHF21A, PHIP, PHTF2, PIAS1, PIGC, PIGF, PIGN, PIGT, PIGZ, PIK3C2B, PIMREG, PIP4K2B, PIP4K2C, PIR, PJA1, PKN1, PKP4, PLA2G4C, PLA2G6, PLAU, PLCB1, PLCE1, PLEKHM2, PLIN3, PLK1, PLK4, PLOD1, PLOD3, PLVAP, PLXNA3, PLXNC1, PLXND1, PMF1, PMVK, PNKP, PODXL, PODXL2, POFUT1, POGK, POGLUT2, POGZ, POLA1, POLD3, POLE2, POLG2, POLR1D, POLR2D, POLR2G, POLR2H, POLR2J, POLR2K, POLR3C, POLR3F, POLR3K, POLRMT, POMT1, POP4, POP5, POU2F1, PPARG, PPDPF, PPFIA1, PPIA, PPIP5K1, PPM1F, PPME1, PPOX, PPP1CC, PPP1R11, PPP2R5A, PPP2R5B, PPP4R1, PRAME, PRC1, PRCC, PREPL, PRIM1, PRIM2, PRKAA2, PRKAB1, PRKAB2, PRKAR2A, PRKCA, PRKCD, PRKCSH, PRKD2, PRKDC, PRLR, PRMT2, PRMT2IP, PRMT3, PRMT5, PRP4K, PRPF19, PRPF3, PRPF4, PRPF40A, PRPF6, PRPSAP1, PRR14, PRR7, PRRC1, PSEN2, PSIP1, PSMA1, PSMA7, PSMB3, PSMB4, PSMC2, PSMD1, PSMD10, PSMD11, PSMD13, PSMD14, PSMD2, PSMD3, PSMD4, PSME1, PSME3, PSPH, PSRC1, PTBP1, PTBP2, PTCD3, PTDSS2, PTOV1, PTP4A3, PTPN12, PTPRA, PTPRG, PTPRK, PUF60, PUM1, PUM2, PUS7, PUS7L, PWP1, PXMP4, PYGB, R3HDM1, RAB11FIP1, RAB11FIP2, RAB13, RAB23, RAB28, RAB40B, RAB5C, RABGAP1, RABGAP1L, RABGGTA, RABIF, RAC1, RACGAP1, RAD1, RAD21, RAD51, RAD51AP1, RAD51C, RAD54B, RAD54L, RAD9A, RADX, RAE1, RALA, RALBP1, RALGAPB, RALGPS1, RALY, RANBP9, RARA, RASAL2, RASSF4, RB1CC1, RBBP4, RBBP5, RBBP7, RBCK1, RBM10, RBM15B, RBM22, RBM26, RBM34, RBM4, RBM42, RBM4B, RBM8A, RC3H2, RCBTB1, RCN2, RCOR3, RECQL4, REG1A, RELA, REPIN1, RETREG2, RETREG3, REXO4, RFC1, RFC2, RFC3, RFC4, RFC5, RFWD3, RFX5, RFX7, RFXANK, RGL2, RGS12, RGS14, RGS5, RHBDD3, RHBDF2, RHEB, RHOBTB3, RHOT1, RIF1, RINT1, RIT1, RMI1, RNASEH1, RNASEH2A, RNASEH2B, RNF10, RNF115, RNF121, RNF14, RNF144A, RNF20, RNF216, RNF220, RNF24, RNF25, RNF34, RNF38, RNF40, RNF41, RNF43, RNF44, RNF7, RNFT2, RNPEP, RO60, ROBO1, ROCK2, RPA1, RPAP1, RPIA, RPL37A, RPL38, RPL39L, RPLP2, RPN2, RPP40, RPRD1A, RPRD2, RPS6KA3, RPS6KB2, RPS6KC1, RPUSD2, RRAGC, RRAGD, RRM1, RRM2, RRP12, RRP1B, RRP7A, RRP9, RRS1, RSRC1, RSU1, RTF1, RTN2, RTN3, RTP4, RUSC1, RUVBL1, RUVBL2, S100A10, S100P, SAC3D1, SAE1, SAMM50, SAP130, SAP30, SAP30BP, SAP30L, SART1, SART3, SAXO6, SBF1, SCAMP2, SCAMP3, SCAMP5, SCARA3, SCGN, SCRIB, SDHC, SEC22A, SEC61A1, SENP5, SEPHS1, SEPTIN7, SEPTIN8, SEPTIN9, SERPINI1, SET, SETD4, SETDB1, SEZ6L2, SF3A1, SF3A2, SF3A3, SF3B1, SF3B2, SF3B3, SF3B4, SFMBT1, SFN, SGCE, SGSM3, SHARPIN, SHC1, SHCBP1, SHQ1, SIGMAR1, SIPA1L3, SKA1, SKAP2, SKIC3, SKP2, SLAMF8, SLBP, SLC12A9, SLC17A5, SLC1A3, SLC22A5, SLC25A40, SLC26A2, SLC29A2, SLC2A5, SLC30A10, SLC35E3, SLC36A1, SLC38A12, SLC38A6, SLC38A7, SLC39A1, SLC39A6, SLC39A7, SLC41A3, SLC48A1, SLC4A1AP, SLC4A2, SLC61A1, SLC6A8, SLC75A1, SLC7A6, SLC9A6, SLC9D1, SMAD2, SMAD3, SMAD5, SMARCA4, SMARCAL1, SMARCB1, SMARCC1, SMARCD1, SMARCE1, SMC1A, SMC2, SMC3, SMC4, SMG5, SMO, SMPD2, SMS, SMUG1, SMURF1, SMURF2, SMYD2, SMYD3, SNAP23, SNCAIP, SND1, SNF8, SNRNP25, SNRPA, SNRPB2, SNRPD1, SNRPD2, SNRPD3, SNRPE, SNRPF, SNTB1, SNUPN, SNX1, SNX11, SNX16, SNX3, SNX5, SNX7, SOAT1, SOCS5, SORT1, SOX12, SOX13, SOX4, SP3, SPA17, SPAG4, SPAG5, SPARCL1, SPAST, SPATS2, SPC25, SPCS1, SPINK5, SPOCK1, SPP1, SPRING1, SPTAN1, SQSTM1, SREBF2, SRGAP2, SRM, SRP72, SRPK1, SRPK2, SRRT, SS18L2, SSB, SSNA1, SSR1, SSR2, SSR3, SSX2IP, ST6GALNAC2, STAM, STAMBP, STARD3, STAU2, STC1, STIM1, STIP1, STK24, STK25, STK3, STK38, STK39, STMN1, STOML1, STRADA, STRN, STT3A, STX10, STX4, STX6, STX7, SUB1, SULF1, SULT1C2, SUN1, SUPT16H, SUPT3H, SUPT5H, SUV39H1, SUV39H2, SUZ12, SWAP70, SYF2, SYNCRIP, SYNJ2, SYPL1, TACC2, TACC3, TAF10, TAF12, TAF1A, TAF1B, TAF2, TAF4, TAF5, TAF5L, TAF6, TAGLN2, TALDO1, TAOK2, TARBP1, TARDBP, TATDN2, TAX1BP1, TBC1D19, TBCC, TBCD, TBCE, TBL1XR1, TBX19, TCEA1, TCERG1, TCF20, TCF3, TCFL5, TCIRG1, TCOF1, TCTA, TDP1, TDRD7, TDRKH, TERF1, TES, TEX10, TEX261, TFAP2A, TFCP2, TFDP2, TFE3, TFG, TFIP11, TGFBR1, TGM3, TGS1, THAP10, THBS4, THOC1, THOC2, THOC5, THOC7, THSD7A, THUMPD2, THY1, TIA1, TIMELESS, TIMM8A, TIPIN, TIPRL, TJAP1, TK1, TKT, TLE1, TLK1, TM4SF20, TMCC1, TMED3, TMED9, TMEM106B, TMEM109, TMEM115, TMEM131, TMEM147, TMEM160, TMEM165, TMEM168, TMEM184B, TMEM186, TMEM214, TMEM39A, TMEM50A, TMEM80, TMEM97, TMOD3, TMPO, TMUB2, TNFSF4, TNPO1, TNPO3, TNRC18, TOB2, TOM1, TOMM20, TOMM34, TOP2A, TOP6BL, TOPBP1, TOR3A, TOX4, TP53BP1, TP53BP2, TP53I3, TPD52L2, TPI1, TPM2, TPP1, TPR, TPRKB, TPTE, TPX2, TRAF2, TRAF5, TRAM1, TRAPPC3, TRAPPC9, TRIM24, TRIM27, TRIM28, TRIM32, TRIM33, TRIM37, TRIM68, TRIM8, TRIO, TRIT1, TRMT112, TRMT2A, TRMT2B, TROAP, TRRAP, TSC1, TSC22D4, TSEN34, TSG101, TSLIG2, TSN, TSNAX, TSPAN15, TSPAN5, TSR2, TTC1, TTC13, TTC27, TTC28, TTF2, TTK, TTLL12, TUBG1, TUFT1, TULP4, TUSC2, TUT4, TWF1, TWF2, TXLNA, TXN, TXNL4A, TXNRD1, TYRO3, TYW2, UBA1, UBAP2, UBAP2L, UBE2A, UBE2D2, UBE2H, UBE2K, UBE2L3, UBE2M, UBE2N, UBE2O, UBE2Q1, UBE2Z, UBE4B, UBFD1, UBL4A, UBQLN2, UBR5, UBTF, UBXN2B, UBXN7, UCHL1, UCHL5, UCKL1, UEVLD, UFC1, UFD1, UGGT1, UNC119, UNC13B, UNC45A, UNG, UPF2, UPF3A, UPK3A, URB2, URM1, USP1, USP14, USP19, USP21, USP22, USP3, USP33, USP34, USP39, USP46, UTP18, UTP6, UXS1, VAMP1, VAMP4, VAMP7, VAPB, VARS1, VASH1, VASH2, VAT1, VBP1, VCPIP1, VEZF1, VGLL4, VPS13B, VPS13C, VPS28, VPS33B, VPS35, VPS37C, VPS45, VPS52, VPS54, VPS72, VRK1, VSNL1, WAC, WARS2, WASF1, WASF2, WASHC5, WBP11, WDR12, WDR26, WDR41, WDR46, WDR48, WDR55, WDR5B, WDR70, WDR74, WDR76, WDR77, WDR91, WFS1, WIPI2, WIZ, WNT5A, WSB2, WWP1, WWP2, XPO1, XPO4, XPOT, XRCC1, XRCC4, XYLT2, YEATS2, YIPF3, YKT6, YTHDF1, YWHAB, YWHAH, YY1, YY1AP1, ZBED4, ZBED5, ZBTB17, ZBTB24, ZBTB33, ZBTB40, ZC3H3, ZC3H4, ZCCHC4, ZDHHC3, ZFAND3, ZFC3H1, ZFP64, ZFPL1, ZFR, ZFTRAF1, ZFYVE26, ZHX2, ZKSCAN3, ZMIZ2, ZMPSTE24, ZMYM1, ZMYM4, ZMYND8, ZNF133, ZNF148, ZNF174, ZNF189, ZNF195, ZNF200, ZNF207, ZNF212, ZNF232, ZNF248, ZNF253, ZNF277, ZNF292, ZNF3, ZNF302, ZNF318, ZNF337, ZNF34, ZNF43, ZNF451, ZNF512B, ZNF518A, ZNF532, ZNF544, ZNF552, ZNF573, ZNF576, ZNF580, ZNF606, ZNF652, ZNF668, ZNF672, ZNF696, ZNF706, ZNF74, ZNF764, ZNF84, ZNF91, ZNF93, ZSCAN16, ZW10, ZWILCH, ZWINT
